Paper: PMC9664554
Source: Rummagene, which extracts columns of genes from supplementary tables. Genes are given as human symbols even where the study used another organism, and not in the table's order.

Column: mmc12.xlsx-Supplementary_Table_4-Unnamed_3
Genes (1071): PEX10 RAD21 COX7B UQCRH ING5 SRPRA THRAP3 XBP1 RNF213 PPP2R1A TSEN54 LIMA1 POLR1D RBM10 RPL3 DYNLT1 TPM1 ANXA7 ANKRD22 ABCC3 GET3 TGIF1 CYTH2 MYO18A S100A6 SET TPT1 STK39 PCBP1 CDC6 SLC3A2 CLCN3 SEPTIN9 ARHGEF2 DHX34 MAD1L1 ZNF146 NPM1 EDC3 ITPKA LSM4 TARS2 ACIN1 SAE1 ACAP3 NDUFA1 CFL1 CDCA7L TPM3 EMC4 BAZ1B JADE2 RBM23 P4HB RABL6 GTF3C1 GCLC ABCC1 NCBP2 BICDL1 CNPY3 MRPS2 GNL2 BCAN YBX3 RRAS MAGEF1 ARPC1B RNPEPL1 ALPK3 ZFP36 SULF2 DRC4 SAP18 CASP4 RPL13A SSU72 SF1 MAF1 SACK1E NIT1 CDK9 DUSP6 CIRBP NME4 HNRNPH2 FAM3A XRCC6 GABARAPL1 HEBP2 SYVN1 ACSL5 TAGLN2 VCP URGCP MRPL11 BSG CEP85 SPAG7 HSP90AA1 NEDD8 MAP3K20 UBTF RAB7A GLYR1 TXN CNOT12 TRIM27 MCM2 PTPN9 CARD9 MAN2A2 HNRNPA2B1 WDR43 ISY1-RAB43 ADCY6 ZNF222 PDAP1 SLC2A1 ENSA CSNK1A1 SRSF1 NAT10 CALM3 UBXN1 RTN4 UQCR10 ST14 HARBI1 NIPBL ZC3H7B EP400 C14orf39 SUPT5H OCLN LARS2 BCR NFE2L1 ARID1A PMF1-BGLAP PHLDB1 TACO1 IQGAP3 ITGB5 TUBA1C UBE2D1 VSIG2 ARID4B FEM1A SUPT6H PAPOLA CEP164 ECD CDCA8 USP14 FKBP8 SLC25A6 SMG5 PSMC4 VCL SLC30A1 HMGA1 TMED9 RNF185 PIK3R2 YWHAZ TM4SF4 EIF3J ZNF48 HDGF ORMDL2 TMED4 TIMM8B F11R HLA-A CPTP KDM4A GCHFR TOR1A SERPINA3 MACROH2A1 SIPA1L3 HRAS CALML4 VEGFA CDC42 RPL36 THAP4 LMO4 UQCRHL PGP KRT8 PTGR3 ERBB3 GTF2IRD2B HSPA1B VASP TRIR SPTBN2 MED28 VAMP8 RGS3 BRD4 SLC35A5 CHMP4A PPP1R14B CMC2 GCOM1 PTOV1 SPR VIL1 ARF5 XPC MRFAP1L1 HUWE1 NOP56 RPN1 USF2 STX10 MAL2 EEF1A1 RGS2 PDCD11 SLC1A5 SLC12A7 JUND NOC2L COQ9 GTF2F1 LYZ CSNK1G2 SSBP1 SLC7A5 MAP7D1 SLC44A1 GPKOW HEXIM1 PGD ANXA2 RAB25 MSN BCAP31 STEEP1 ANKRD11 ITM2B UBXN4 MICALL1 CIZ1 HNRNPH1 ZNF749 DOK4 CALCOCO1 TJP3 IPO5 FAM220A SETD6 FDPS CREB3L1 DTX4 APP ZNF787 MFSD11 EFHD2 HNRNPU POLR2F CALR PRKCSH NDUFAF8 LCN2 ATP5ME LSM7 THAP2 FBXO32 MYZAP DYNLL1 RBM5 SARNP YDJC DPM1 PQBP1 ELF4 CCNL1 NPIPB12 EIF4G3 SNRPD2 EIF3H ACTN1 RCN1 CALM2 PLEKHG2 PTTG1 TRAPPC6B CRIP1 BRD1 NAMPT MAP2K7 PTGES2 ANTXR2 SART1 PTPA POLR2L MPHOSPH8 TFAM WAC CTNNBL1 EIF4G1 DCAF8 CCDC50 HECTD1 PPP1R12C RTF1 SLC7A1 UTP18 AKAP13 NAGK KRT18 POLE3 KAT2A AIP STUB1 DAPK3 ZMYND8 INTS3 DYNLRB1 SLC25A3 EWSR1 STARD10 SRSF6 HMGB2 TIMM17A NUDCD3 SRSF4 RPL37A CLDN2 EPCAM ATG5 PSMD4 HNRNPA1L3 HDLBP HSPA4 NR1H2 USP24 NSUN2 ZNF581 RPS19 DHX30 DDX5 PPP1CA TMEM132A POMT1 DDX41 NUDT4B BHLHE41 CTTN UQCC2 STK17A RUVBL2 CCNL2 ITGB1 CEBPB NAP1L4 RHOA MRFAP1 DPCD WDR53 ISG20L2 PCNA DRAP1 SRSF10 ARPC4 SNRPD3 ENTPD6 CLPP MRPL50 TEFM ENO3 SF3A2 RPS3 ZNF664 EIF1 UPP1 ATP1B1 CREB1 MON1B EDF1 KPNA2 CCDC137 GJB2 PREB RNF40 AP1B1 FTH1 HSPA8 PCSK7 PPP1R37 RPL36A-HNRNPH2 RNASEH2C AARS1 AP2B1 SMARCA4 NOL3 SDC4 NASP TNIP1 SCNN1A SRRT NUDC KLF11 DNAJC17 ASPH GATA6 COX6A1 GOLM2 CALM1 UTP14A SLC25A29 ARHGAP45 HMGCS2 KIF1C SNX22 BUB1B PABPN1 AFDN PPP2CA NOP53 SREBF1 RHOB SERBP1 PLK2 TARS1 ANO9 ANKS4B CPT1A ZWINT PIN1 EIF2D CGN KRT80 CANX NXN KMT5A S100A16 BST2 TECR CD164 PTP4A2 ERP29 EIF3CL PHGDH DDX42 PPP5C TKT C9orf78 LAD1 SSB TMEM53 RBM4 WIZ COA4 PNP BCAS4 TPM2 ATP6V1G1 SPINT1 DCBLD2 VPS37B GATAD2A ATP9A CAPN2 EDC4 HENMT1 TINAGL1 EIF2S2 RIOK1 MAX TMEM69 NONO LMNA YARS1 ERH CUX1 PPIA CLUH DBN1 OGFR LIPH SACK1G HADH SUB1 SRSF2 CHD4 RBM47 CD9 UGT1A1 SLC38A2 NSMF CYB5B PNISR DDIT4 ZNF593 SLC16A5 KPNB1 PSMA4 ATG13 PACSIN2 PDE6D SUPT7L AREG FAM177A1 ZC3H11A SLC16A1 BLTP2 SNX33 LRG1 BCAR1 RAB6A MYC CHMP4C YWHAH GDI1 TMEM50A MYL12B TAF2 GOLGA3 DDX17 ZPR1 PTK2 VPS16 TMEM123 HNRNPM GOLGA2 SH3GL1 SF3B2 UBQLN4 ETF1 GORASP2 EPS8L3 RPUSD4 CLPB TPPP3 DDB1 EIF4B CD2BP2 IRF2BP2 AMOTL2 CCDC124 H3-3A DDX23 YBX1 USH1C PANK2 ZMYND11 TBC1D9B EIF3B PNN YWHAG PUF60 RPL19 SEC31B CARD19 ARPC2 SRC GEMIN8 PYM1 STIP1 NOP9 ALDH1A1 WLS PKM MICALL2 POLR2G LRATD2 KBTBD4 EHBP1L1 NSRP1 SERPINH1 NCKAP1 ABTB1 ATP5IF1 ANXA4 RBM14-RBM4 PIMREG STOML2 MYL6 EIF3A TEAD4 BAHD1 SURF2 PAQR5 SPTBN1 UBAP2L CSPG4 PTBP1 CHD2 PVR ZNF428 ABT1 PPIF PHLDA2 PSME3 RSRP1 JSRP1 ARG2 NUCKS1 CASC3 LMNB2 HOXB8 DBNL TRNP1 EPHB4 MYH14 IFIT1 FLII SCRIB USP7 MBP EEF1D UBC CHMP3 KLC2 TOMM22 MAT2A ISY1 CLIP1 CYRIB TLE5 KLF13 RAN SQSTM1 NOLC1 TWNK CA9 PDHA1 NACA ETS2 RCC1 RPS6 CRABP2 UBP1 SPINK1 BRI3 SSRP1 GPX2 LGALS8 AHNAK FIS1 AP1G2 CNPY2 CCDC120 CCT6A WIPI2 INAVA GALK2 BCL7B PTMA MINK1 EIF3C SNRNP70 TGOLN2 RPL24 ATP6AP1 HNRNPUL2 ACTN4 CEP250 HYOU1 ME1 DCAF11 CYB5A ANXA1 TCOF1 PSAT1 FOXP4 SUDS3 CRKL LONP1 APLP2 RBM34 POLR2M PLXNA3 YTHDC1 TMED2 BRPF3 EEF1G TACC3 RPL27A ZNF275 CHMP6 WWC1 PLEC TP53BP1 SEC11A CNBP TMSB4X PPCS ELOB TM9SF3 TGIF2-RAB5IF RRP7A ANXA5 MAN2B2 NR1H3 HEATR1 NOP14 ARHGEF1 PAICS ANAPC13 PRPF38A AP3D1 ADAP1 DDX54 NUCB1 DCTN2 ZKSCAN1 NAA10 TAOK2 CLEC3A HYPK SMIM30 PLEKHB1 GNG12 ARMCX3 MYO1D MACF1 PSMC2 XPO1 PIGS UCK2 TSLIG3A RASSF7 RBM39 TBC1D14 B2M CIAO2B AGR2 OAZ1 DPM2 SHMT2 LURAP1L CLDN4 RRP12 SOWAHC NDUFS5 RAB5C RPL26 PPL OXA1L SDC1 ENG ZDHHC5 MMP7 KCNE3 ZNF668 SPTY2D1 EPS8 SEPTIN2 NAXD TCF20 CCDC32 AGRN RBM6 TPRN MYL12A GRK2 GADD45GIP1 U2SURP ANXA13 PGRMC1 MCM3 ARPC4-TTLL3 GRIPAP1 TXLNG NAA50 PLAAT4 NDUFA2 BCAS1 UBA5 LRRFIP1 PAFAH1B1 SERPINA5 OS9 LDHA RABGAP1 MPRIP NDUFB9 LARP1 FAT1 PPIB HKDC1 TM9SF1 CTNND1 SDF4 CDC42EP5 SLTM C19orf33 PPP1R15A SOD1 MKRN1 HNRNPD ARL6IP4 GDF15 GET4 DAXX EEF1B2 CIAO3 TUBB4B SUMO3 RBM17 CYCS SUGT1 NDUFB3 ITPRID2 CD63 TNFRSF1A DCAF16 HGS CHTOP DGCR8 HSBP1 GOLGA8B DUS1L KLC4 FANCC U2AF2 DHX15 PFN1 CHMP4B PBXIP1 NCDN DDX24 TEX2 RCC2 CDK2AP2 RPL4 EIF5A SYAP1 YIPF3 SERF2 MRPL49 RNF10 ATP11B ARGLU1 COPG1 CCT7 EIF3G RRBP1 ABI1 GNAI3 RAP2C ARF1 IRF1 MARS1 B3GNT4 RPL41 SLC17A9 NUB1 PHLDA1 DLG5 ERCC4 AURKAIP1 UNG ATP5MF ARHGEF10L AKR1C1 PRRC2C PLXNB2 FAU SND1 RNF220 ADD1 EIF2S1 ANP32A RHOC TUT1 FARSA NFATC3 STK25 HNRNPUL1 GNB2 GOLIM4 RAB5IF TOP2B DUSP16 UBB HNRNPA1 COPE CAP1 DHX16 COA6 FBL LGR4 RARA GARS1 KCTD10 UTP6 EPN1 SLPI GRTP1 UBA2 TP53 PSME3IP1 GSE1 PRNP MEA1 SLC25A42 CHMP2A HELZ2 DIABLO PA2G4 DNAJC5 CDC37 ATF4 FKBP4 CDH1 MRPL40 ETFB SOX4 QARS1 CLIC4 AAMP PIH1D1 PTPN11 ARHGEF39 HSP90B1 LIME1 KRT20 RANBP1 RNF187 MRPL32 CALB2 MCL1 COX19 TAF1C EEF2 HSP90AB1 TPM4 ZNF552 FLNA PFDN6 TPD52L2 TIPARP SHH TRIB3 DYNC1H1 CSRP1 PRPF6 MRPL17 SLC45A4 IGF2R EIF1AX H1-0 LGALS3BP CYB5D1 SF3B3 FXR2 CIB1 ZFAND5 GLO1 KLF5 DPH2 CEP170B MYH9 FKBP2 KARS1 TTYH3 FLOT2 MVP RPS9 SYMPK TMEM87A NIPSNAP1 VPS72 NIBAN2 PMF1 TFCP2 NQO1 CLINT1 MYO1C FBXL15 VPS18 TUG1 ANAPC15 OSBPL5 SLC4A2 NUMA1 VKORC1L1 SNRNP27 ANKRD10 CHMP1A MCM7 TRIM44 ARAP1 RRAS2 COPRS CLSTN1 SMS ARHGEF12 SARS1 NDUFB10 RHBDF1 FLOT1 ASL NDUFB8 TAP2 BSPRY MYL6B HSPA1A CHCHD3 PLEKHA6 BOLA2 MDN1 RBM42 SPIRE1 DRG1 SF3B1 POLE4 CAB39 NF2 SNCG TMSB10 NF1 TRAK1 DLG3 VPS37C METTL1 LRPAP1 ARPC1A KIAA2013 PTGES3 MARCKSL1 CLIC1 RPS24 CTNNA1 NTMT1 LRCH4 BTF3 MRPS26 SHC1 EPS8L2 RPS18 PITPNA SEC16A PFDN2 KDM5C RALY DDAH2 TRIM31 KHSRP PPP1R10 EID1 WDR45 TRMT112 THRA EIF3D LBHD1 KIF3B NNMT TPI1 ANXA11 RTKN HIP1R GEN1 CCND1 CAVIN1 TNRC18 H3-3B PPP1R7 MGST1 LASP1 ATP1A1 EME2 ABRACL

Column: mmc13.xlsx-FC_sig_20210225_查验部分-Supplementary_Table_6_genes_with_different_m6A_modifications_and_different_expression_p_0_05; mmc13.xlsx-FC_sig_20210225_查验部分-Unnamed_4
Genes (104): CSPG4 TOP2B UPP1 ANAPC13 RRAS SHMT2 PMF1 UTP6 HOXB8 STEEP1 ABTB1 BCAS1 CLPB KLF11 HARBI1 CMC2 PPP2CA POLE3 LONP1 GOLGA3 HMGCS2 TOMM22 RNF40 DCAF11 MAN2B2 CASC3 NIPBL SLPI ERH MAL2 MAP2K7 NAGK ZNF787 ADCY6 RNF185 EHBP1L1 VPS18 SSBP1 ABT1 PHLDB1 KDM5C LIPH PNN PAQR5 LMO4 UNG RGS2 SLC16A1 RBM23 IFIT1 RAB6A ARHGEF2 PITPNA ENG MICALL2 SDC4 BICDL1 ARG2 YARS1 DDIT4 AHNAK EIF1AX MGST1 ELF4 CLDN2 ZNF275 TMEM69 LURAP1L NIT1 YDJC EEF1B2 MYZAP SREBF1 ITPKA HNRNPD RPL24 HECTD1 SERPINA5 TIPARP ANO9 PAICS ABI1 SPIRE1 B2M PUF60 GATA6 WIZ SLC25A29 COA6 VPS37C KRT80 EME2 TM4SF4 PGP RNF220 UCK2 DPH2 DRG1 NCDN POLE4 GALK2 EDC3 HADH ANXA5

Column: mmc14.xlsx-Sheet1-Supplementary_Table_7_The_sequences_of_siRNAs_and_primers_used_in_this_study
Genes (20): IGF2BP2 CLDN2 YTHDF2 WTAP METTL14 METTL3 IFIT1 YTHDC2 YTHDF1 LONP1 IGF2BP1 CD274 FTO PHLDB1 YTHDF3 GAPDH YTHDC1 IGF2BP3 SLPI ALKBH5
